Paper: PMC5456334
Source: Rummagene, which extracts columns of genes from supplementary tables. Genes are given as human symbols even where the study used another organism, and not in the table's order.

Column: diseases-05-00006.nxml--Gene_Affected
Caption: expression, and the development of adaptive immune responses against the introduced viral vector [31,32]. **Table 1**  Current treatment options available for a number of lysosomal storage diseases (LSDs). Potential use of CRISPR/Cas9 for correction of disease causing mutations is indicated for each LSD listedGBA1ANagluHGSNATGNSalpha-Gal AHexAGNPTABNPC1 or NPC2IDUAIDSARSBGAASMPD1
Genes (9): GNS, GNPTAB, HGSNAT, GAA, SMPD1, ARSB, IDS, GBA1, IDUA
